Paper: PMC11392417
Source: Rummagene, which extracts columns of genes from supplementary tables. Genes are given as human symbols even where the study used another organism, and not in the table's order.

Column: pone.0308176.s001.pdf-5-Unnamed_1
Genes (21): CBFB, CEBPA, CTCF, EIF4A2, ELF3, EP300, FOXA1, FOXA2, GATA3, MECOM, PHF6, RUNX1, SIN3A, SOX9, TAF1, TBX3, TSHZ2, TSHZ3, VEZF1, VHL, WT1

Column: pone.0308176.s001.pdf-5-Unnamed_2
Genes (10): ARID1A, ARID5B, ASXL1, EZH2, KDM5C, KDM6A, KMT2C, PBRM1, SETBP1, SETD2

Column: pone.0308176.s001.pdf-5-Unnamed_3
Genes (13): ATM, ATR, ATRX, BAP1, BRCA1, BRCA2, CHEK2, ERCC2, RAD21, SMC1A, SMC3, STAG2, TP53

Column: pone.0308176.s001.pdf-5-Unnamed_4
Genes (9): EGFR, EPHA3, EPHB6, ERBB4, FGFR2, FGFR3, FLT3, KIT, PDGFRA

Column: pone.0308176.s001.pdf-5-Unnamed_5
Genes (6): CCND1, CDK12, CDKN1A, CDKN1B, CDKN2C, RB1

Column: pone.0308176.s001.pdf-5-Unnamed_6
Genes (7): BRAF, KRAS, MAP2K4, MAP3K1, MAPK8IP1, NF1, NRAS

Column: pone.0308176.s001.pdf-5-Unnamed_7
Genes (6): AKT1, PIK3CA, PIK3CG, PIK3R1, PTEN, TLR4

Column: pone.0308176.s001.pdf-5-Unnamed_8
Genes (5): ACVR1B, ACVR2A, SMAD2, SMAD4, TGFBR2

Column: pone.0308176.s001.pdf-5-Wnt_β-
Genes (5): APC, AXIN2, CTNNB1, SOX17, TBL1XR1

Column: pone.0308176.s001.pdf-5-Unnamed_18
Genes (14): AR, ARHGAP35, EGR3, EPPK1, HGF, LIFR, LRRK2, NAV3, NCOR1, NOTCH1, NPM1, POLQ, PRX, USP9X
